Source: Rummagene, which extracts columns of genes from supplementary tables. Genes are given as human symbols even where the study used another organism, and not in the table's order.

Genes (107): MFN2, PTGR1, HPD, CYP1A2, ACSL6, SLC27A2, GNG3, CHAT, SIRT4, BMAL1, LYPLA1, PPARG, MTHFR, NDUFAB1, SAT1, NDUFAF4, GAL3ST3, COX7C, DPM2, SLC36A4, SLC1A2, PDP1, PIGT, PTGS1, G6PD, PRG3, NME7, CHST9, GPR87, CDC42EP5, PIK3R1, PLA2G12A, P2RY4, RHOA, TMEM186, INS, PFKL, TMEM126B, ADPGK, NDUFA7, NDUFA5, ALDH1A2, SLC5A3, PFKFB2, FER, LTA4H, RPS6KB1, DGKA, NDUFA8, HIF1A, POLR1E, PLA2G6, ORMDL2, CKMT1B, ATP6V1C2, NFKBIA, XRCC5, TP53I11, MST1, SURF1, PCYT2, MED16, SMPDL3B, RDH16, SDC2, GPD2, TREX1, NSDHL, HAGH, NOS1, DGAT1, IMPDH2, GCKR, PEPD, FOS, ELOVL2, HTR2B, EPHX2, UNC93B1, SLC3A2, COX4I2, NDUFA12, RPL34, HKDC1, APOA2, UGT1A9, PLA2G2E, MYBBP1A, PRKAG2, ATP6V1H, ETNK1, PIP5K1B, CNR1, XK, NDUFV2, CCR7, POLR2J2, SUCLA2, ETFB, DBI, PNPLA3, NDUFS6, SLC7A10, COQ7, SAA2, CLCNKB, IDH1
Column: BLOODA_ADV-2025-016155-mmc2.xlsx-Supplemental_table_3-Unnamed_56

Genes (100): DGKB, PDK3, NDUFA1, TBXAS1, HABP4, IRF6, NDUFAF1, DENND5B, NDUFA9, COX8A, SLC38A1, PRXL2C, ETNK2, NR1H2, POLR2J3, CYP4F8, TMEM70, ELOVL3, KLRK1, NSUN3, GAL3ST4, ICA1, G6PC2, NCOA2, LARS2, ITPA, HLA-DRB1, PNPLA8, DGAT2, HAO2, PLA2G2C, GNG4, DECR2, OSBPL5, COXFA4, ETFDH, MED17, NDUFA8, SLC7A11, IL6, ATP6V1F, MRPL49, ADSL, NMNAT3, PIGU, GADD45A, ACSM3, SLC27A4, BMI1, THBS1, MICOS10, ALPL, UGT2A1, RPL35, SNCA, PTGR2, ACACB, LYPLA2, PIP5K1C, CD36, POLR1H, PFKFB3, HADHA, RTN2, SLC25A20, NDUFAF5, NDUFA6, RXRA, SEM1, NDUFS7, DPM3, UCP2, APOA4, FOSL1, MT3, IDH2, CHKA, COX11, MTR, NME9, PLA2G1B, NUP155, CYP2B6, SLC40A1, ZC3H12A, PNPLA4, CKMT2, NDUFA13, ORMDL3, SUCLG1, DNM2, SORBS1, PLA2G12B, CYP4F2, HPRT1, SDC3, PTPN11, CHSY1, NOS2, IGF1
Column: BLOODA_ADV-2025-016155-mmc2.xlsx-Supplemental_table_3-Unnamed_57

Genes (101): SURF2, IDH3A, SLC7A11, SOD1, PFKFB4, MICOS13, CYP2A13, GNG5, PNPLA8, CPS1, RPL35A, PSEN1, CHSY3, FBLN5, GCHFR, PLA2G15, CHKB, NDUFAB1, GBA1, IGF1R, FOXP1, HADHB, SRI, NOS3, DGKD, SERPINB6, GCH1, SUCLG2, APOA5, PITPNB, POLR2K, NDUFS8, CYC1, RXRB, ACSM6, POLG, SAA4, IDO1, TYSND1, COX7C, NDUFAF6, COX8C, TGFA, NLN, ANKRD1, RAB8B, CPNE8, LDHA, PTGS1, PIGV, ADSS1, TRMT10C, SLC7A13, NR4A3, POU4F2, STXBP3, FABP3, MTRR, SLC38A10, MED18, DISP3, BMP7, NDUFA9, GALM, NDUFB1, ELOVL4, NDUFA5, NDUFA10, NUBPL, NDUFA2, PLAUR, NT5C, NME1, DECR1, THBS1, PNPLA5, PCSK9, AKR1C3, SELENOS, PTPN2, UGT2A3, PTK2B, LYPLAL1, CYP1A1, ALOX15B, KARS1, NR1H3, TIMM23, BMP4, PPARD, PDGFB, POLR2A, ETFRF1, HAO2, PKLR, IL10, COX7B2, EFR3A, SMOX, OSBP, E2F1
Column: BLOODA_ADV-2025-016155-mmc2.xlsx-Supplemental_table_3-Unnamed_58

Genes (103): MAOA, GNG7, ACACA, COXFA4, CYP4F8, PLSCR1, SLC38A11, ARL6IP5, GCDH, MID1IP1, KYNU, DDAH1, SOCS2, ACADSB, POLG, AKR1C2, CPB1, NME2, PLPP1, NDUFAF1, PLA2G1B, CRYL1, HDAC6, PTGS2, RPTOR, NDUFV2, NUBPL, UGT2B10, CYP2F1, INPP4A, MED19, PIGW, IRS2, SHH, ATP4B, STK25, TERT, ANXA1, CS, NADK2, CRYM, IDH3B, NDUFA3, URAD, PLXDC2, NDUFA12, TYMP, NDUFV1, ACSS3, NUP153, FYN, KARS1, EDN1, NRIP1, PFKM, PNPLA6, BMP6, NDUFAF7, SLC7A2, RXRG, GBGT1, PLEKHA1, FDX1, NDUFAB1, SOD2, IL18, NME1-NME2, POLR2B, MGLL, PFKL, NOXRED1, CCL19, RPL36, NDUFB10, SESN2, DGKE, TIMM22, NT5C3A, TYSND1, FXN, POLR2L, S100A10, DHFR, EHD1, PRKAG2, PLTP, CHPT1, DEGS1, NNMT, STC1, SMS, ELOVL5, FABP5, SCARB1, MS4A6A, STEAP3, GNAI2, EFR3B, MECP2, ADSS2, APOB, PRDX1, MORC2
Column: BLOODA_ADV-2025-016155-mmc2.xlsx-Supplemental_table_3-Unnamed_59

Genes (98): APOB, GCK, PFKM, PDHA1, ANXA3, GNG8, AGK, AKR1C4, NT5M, PTPRE, PNPLA7, NME3, SREBF2, ABCD2, SERPINA3, CHRM5, RPL36A, GNAI3, NME2, NR3C1, LDHAL6A, MARS2, AFMID, NDUFV1, BST1, NDUFA3, NDUFA6, MED20, APOE, UQCRC2, CSAD, JAGN1, ENPP7, FADS1, IFNG, CSGALNACT1, TBXAS1, ATP4A, MT-ATP6, PIGX, AK3, APOBR, SCD, LIG3, NEDD4L, SLC38A2, ETNK1, NDUFB1, NDUFA2, SNCA, BMP7, FYN, GPR37, MRPL48, PMVK, SRM, SLC7A3, NAPEPLD, NR1H4, EEPD1, SIRT6, RRM2B, KYAT1, FDX2, PLPP2, ALOX15B, PLEKHA2, POLR3A, UGT2B11, PTCD3, SLC39A3, NDUFV2, DECR1, SYK, NDUFB11, CYC1, PRKCB, GPAA1, IDH3G, ALOXE3, OC90, NAGS, B3GNT5, TF, XDH, OSBPL11, MCAT, INPP5E, ELOVL6, CDK2, TNF, EGFR, PLA2G2A, POLR2C, ECHS1, INPP4B, AIRE, DGKG
Column: BLOODA_ADV-2025-016155-mmc2.xlsx-Supplemental_table_3-Unnamed_60

Genes (95): CYP2J2, PFKL, GRB2, PNPLA8, APOC1, SLC7A5, SCD5, PNRC1, RPL36AL, CTH, INPP5D, LIPT1, SLC38A3, TFRC, NDUFB2, L2HGDH, ELOVL7, CISH, MAPK3, POLR3B, INPP5F, TGFB1, NDUFB10, ABHD3, AGMO, NME4, GCH1, APOA2, SCO1, VARS2, SLC1A2, HBD, CYCS, GNGT1, SAR1B, NDUFA1, UQCRQ, QRSL1, MCCC1, OSBPL8, HACD1, NME3, SERPINE1, LCN12, POLR2D, PFKP, PRKCI, TCEAL9, NDUFV3, IDH1, CSGALNACT2, MARS2, EGF, CYP4F8, FABP1, NDUFA3, MCAT, NDRG1, SLC25A12, PLEKHA3, DDAH2, THBS1, UGT2B15, PLPP3, DEGS1, ETNK2, TXN, CLDN17, OGT, IRF8, PLA2G2C, ATP6V1D, NDUFA2, NDUFA8, NTHL1, ACADVL, ANXA1, AK1, PARL, UQCRFS1, FAR1, DGKH, MED21, KAT5, TRAP1, BPI, MRPL46, GBA1, EPHX2, PPARGC1A, OAT, LCN2, CPS1, PIGY, NCEH1
Column: BLOODA_ADV-2025-016155-mmc2.xlsx-Supplemental_table_3-Unnamed_61

Genes (95): POLR3C, PPM1L, RARS2, PLA2G2D, NDUFB2, TNF, INPP5E, APOA4, OTC, PLEKHA4, GNGT2, TIE1, ATP7A, TP53, ALOX15B, AK2, GRIN1, SPI1, PPARG, NOXA1, OGG1, ATP6V1C1, DGKQ, ENPP2, CLN3, NDUFB11, GNAI2, NDUFA1, PDK1, MT-CYB, DGUOK, FABP3, PIGZ, TGFBR2, FDPS, SLC2A6, INS, POLR2E, MDH1, IL1B, MDM2, BLVRB, DAO, PGAM1, GNPDA1, SLC25A13, BRCA1, SLC38A4, SLC27A1, HACD2, HMMR, NDUFA9, ABHD2, NDUFC2, CYP2J2, LDLR, ACBD7, COXFA4, KCNB1, SMAD3, SLC7A6, AGPAT1, UGT2B17, PISD, APOC2, NME4, GFUS, SHMT1, ADHFE1, CDCA5, PLAC8, COX6C, LDHA, AMACR, RIPK3, NOTUM, PRDX6, LDHAL6B, CSPG4, EHD1, ABCD3, NDUFB3, MED22, UROS, NT5C, LIPT2, ACADSB, RPL37, SCP2, MRPL44, MAT1A, GLRX2, SC5D, PTH, APOE
Column: BLOODA_ADV-2025-016155-mmc2.xlsx-Supplemental_table_3-Unnamed_62

Genes (94): GSTP1, SLC25A20, PRKD1, PGAM2, MDH2, NCAPH2, BRINP3, DUSP1, PTPN11, MAFF, INS, CYP2C9, CACNA1H, PLA2G2E, NOX3, DARS1, UGT2B28, NOS1AP, CSPG5, LDHC, OC90, GHITM, NT5C1A, ACBD6, ABHD1, NDUFB3, RPL37A, ENPP7, GBGT1, AK3, TMCO6, ABCD1, CNEP1R1, LEP, PFAS, SLC27A4, LMBRD1, MAT2B, POLR2F, SHMT2, GPR37, NDUFAF1, S100A11, FABP5, TXNRD1, HACD3, SCARB1, SLC25A10, CCL21, APOC3, GNPDA2, DHTKD1, COX10, KLF15, NDUFA5, DGKZ, SLC4A1, POLR3D, TTC19, PIK3C3, AGXT2, SLC27A1, LDHAL6A, MOAP1, HADHB, PDK2, TREM2, STAM, PLEKHA5, SLC38A5, NDUFB4, AGPAT2, PLA2G10, INSR, PRKAG1, APOB, CYP4F12, FGG, NDUFB2, MED23, WFS1, COX7B, FGF2, FABP4, SLC25A4, NFE2L2, GSTM2, PRPS1, PRDX2, NME5, SLC7A7, INPP5F, THBS1, EZH2
Column: BLOODA_ADV-2025-016155-mmc2.xlsx-Supplemental_table_3-Unnamed_63

Genes (95): DECR1, CCDC18, VDAC2, IRS1, LYRM7, LDHAL6B, CNOT7, SLC4A4, MCCC2, SLC7A7, INSR, ECHDC1, SLC27A4, AK4, SC5D, HCST, FA2H, GABRB2, SLC19A1, TSPO, FAR1, LDHC, PGK1, PRKAG2, BEX1, SHMT1, MPV17L, EPRS1, PNPLA8, CACTIN, PHGDH, DRD2, GPR37L1, HSPG2, EPHX1, FBXW7, NDUFA6, NDUFAF2, SLC38A6, NDUFB4, FIG4, ETFDH, NDUFAB1, TLR4, AGPAT3, DCN, POLR3E, DHDDS, AQP1, CPS1, NT5C1B, PDIA3, DLAT, UGT2B4, SLC2A1, RGN, SLC7A8, RPS6KB1, PORCN, CYP2C9, SMPD4, NUP35, GLDC, NFE2L2, RIPK1, BAD, ARG1, IQGAP1, BCL2, MED24, MMUT, PLEKHA6, LDHA, COX4I1, SLC25A26, PLA2G2F, NDUFB3, KLF7, NFS1, INPP5J, NME6, HADHA, PDK3, HACD4, NDUFB5, APOC4, DBH, PLA2G4C, PRKD2, RHOQ, COX8A, RPL38, POLR2G, ACBD5, SLC27A2
Column: BLOODA_ADV-2025-016155-mmc2.xlsx-Supplemental_table_3-Unnamed_64

Genes (95): LDHA, NDUFAF3, SLC19A2, MAT1A, POLR2H, SOAT1, ITPR1, TEX35, GPX1, UGT2B7, NDUFB6, TWIST1, SLC46A1, APOC1, POLR3F, PLA2G3, TARS2, NDUFAF1, MTX1, PGK2, TTC39B, LDHB, MPST, CKB, ACBD4, CAV1, SLC2A14, AGPAT4, FADS3, DCXR, DBT, MTERF3, CALCOCO1, SCML1, HDAC6, NOX4, UQCRQ, VDAC3, PLIN2, ATP6V1F, SCD, PRKD3, NDUFA7, RPL39, DHRS7B, SPHK1, NME7, BRCA1, FGFR4, FA2H, MSRA, APOD, COX4I2, CPT1A, AK5, SORL1, INPP5K, NFU1, ECHDC2, FITM1, XRCC5, JAK2, AQP3, MYOG, SLC25A4, NUP42, RNASEL, CIDEA, LCN1, NT5C2, PDK4, DLD, KDSR, TLR6, KCNC2, MED25, SPHK2, PTGES2, LIN28A, DRD3, PPM1A, SLC27A4, GLRX2, PLEKHA8, XDH, NDUFB4, FBXW7, PGAP6, PPAT, PRDX5, BDH1, ERFE, SLC7A9, NDUFB5, SLC38A7
Column: BLOODA_ADV-2025-016155-mmc2.xlsx-Supplemental_table_3-Unnamed_65

Genes (90): AQP4, CASP8, SLC2A2, NDUFB5, PLA2G4A, OAT, NDUFB6, FUT8, NDUFC2, NT5C3A, HIF1A, SLC27A5, SLC25A33, STC2, TP53, NPR1, PFKFB1, NDUFAB1, CD47, MCCC1, FUCA1, NMUR2, STAT3, INPPL1, ATG5, SORT1, RPS6KB1, PNPLA6, AK9, ITPR2, GRB2, SURF1, DRD4, CALR, SLC38A8, MED26, ARHGAP5, PSAP, LRRK2, PITPNM3, NDUFB7, DCT, HLA-DQA1, CRAT, NR4A2, SOD1, POLR2I, LDHC, PFKM, HSD17B4, APOE, OR51E2, GPD1, PRKAG3, PAWR, PLIN3, MTHFR, ACY1, CRLS1, DERA, EPHX2, TCIRG1, LRP5, CYP2C8, FITM2, LARGE1, NDUFA8, DHCR24, AGPAT5, TMEM126B, MTX2, DNAJC19, RPL39L, POLR3G, PTGES3, SLC19A3, PPM1B, SUCLG1, PGM2L1, GSTP1, KBTBD2, FGF2, SEMA3B, PRODH, TNFRSF25, UCP2, NDUFAF4, IVD, FABP3, DLST
Column: BLOODA_ADV-2025-016155-mmc2.xlsx-Supplemental_table_3-Unnamed_66

Genes (88): PRODH2, NDUFB7, AR, ITPR3, FIG4, AKR1C3, NDUFAF5, RGS10, DSE, SLC2A3, TFAP2A, FUT2, GGPS1, ACACB, CYP4F2, INSIG1, FAH, RAB3GAP1, MTX3, RPL3L, PFKP, DLD, PHF19, POLR3GL, NT5E, CAMP, EPHX2, PGK1, SAMD8, SLC25A19, SLC27A6, NDUFB8, LRRC8A, LRPPRC, NPR2, PLIN5, FASLG, TH, MCCC2, CYP2S1, PNPLA7, DDI2, SLC40A1, TMEM70, NDUFC1, APOF, THRSP, ALDH1L1, CSF1R, DOLK, NDUFB6, TNFAIP3, SLC38A9, TAFAZZIN, KCNH1, PGP, ACADL, PLA1A, NDUFA9, NFS1, CYCS, HBA2, COX7C, POLR2J, MPPE1, TSPO, ODC1, PFKFB2, NOX5, LCLAT1, SOD2, TIMM22, HK2, OTC, TLR4, FUNDC2, PDHA1, GPD2, PRDX6, DDC, AGPS, CHST12, NTSR1, SQLE, DNAJC15, MED27, PLA2G4B, ATP2B4
Column: BLOODA_ADV-2025-016155-mmc2.xlsx-Supplemental_table_3-Unnamed_67

Genes (88): DNAJC30, SOD3, PNPLA2, NQO2, NDUFB9, NDUFAB1, FITM2, PTEN, CYP1A2, KCNB1, FIS1, NUP37, GPX2, MATK, FUT3, PYCR1, SGMS1, CTDNEP1, SLC2A4, RAB27A, AREG, DOLPP1, LRRC8D, APOH, TSPAN32, HP, TIGAR, PLA2G4E, PGP, MDH1, IDH1, KDR, AGT, OAZ1, FASN, PKLR, NR1H4, ALDH1L2, MED28, SORBS1, OGDH, HBA1, NT5C, STC2, ORMDL1, NET1, STAR, PLA2G10, ACAT2, LIPH, POLR3H, CYP4F2, CYP4F3, PAH, RPL4, DDO, CX3CR1, FH, DSEL, ABCD1, MAP2K6, SLC3A1, MUL1, MTR, SREBF2, MDH2, SLC4A7, RHOA, IL18, TRMT10C, NDUFB8, NDUFAF6, RTN2, POLR2J2, G6PC1, RAB3GAP2, MT-ATP6, NDUFB7, GNPAT, CAPN2, FOS, GRHPR, HMOX1, NOX1, TIMMDC1, TYROBP, NT5M, BCL2L1
Column: BLOODA_ADV-2025-016155-mmc2.xlsx-Supplemental_table_3-Unnamed_68

Genes (87): SGMS2, GSR, ACAT1, C8orf33, ALDOA, RABL3, TMSB4X, ELOVL1, TK2, APOL1, IDH2, NFE2L2, CAVIN1, ORMDL2, POLR2J3, FES, STARD3, ENO1, TNF, FITM1, STARD4, AKR1C2, PCK1, NAIF1, CTNS, CWH43, NDUFB9, HBA2, DPM1, PTPN13, MYOG, SLC3A2, PCBD1, NDUFS8, PLA2G12A, PGK1, TGFB1, CARD16, PTPRK, NUDT1, NDUFAF8, KIT, SELENOS, HBA1, OTC, NT5C1A, PKM, PHKG2, XDH, PLA2G2F, GCKR, HVCN1, AKR1C3, NDUFB8, LIPI, MED29, HDAC4, RPL41, CYP4F11, ARG1, CYP2S1, FH, FUT5, KCNC2, MEN1, UBC, OAZ2, PYCR2, MICOS13, TYMP, GPAA1, PLA2G5, GSTA1, GK, DHTKD1, PIP5K1B, VNN1, NDUFC1, SMUG1, ME1, PPARA, SORBS1, NDUFAF1, UQCRFS1, ECHS1, AHR, POLR3K
Column: BLOODA_ADV-2025-016155-mmc2.xlsx-Supplemental_table_3-Unnamed_69

Genes (84): ALOX15B, PPARG, SLC43A1, GPAM, NDUFC2, TRPV1, NDUFB9, NDUFB10, STX5, AKR1B1, FASN, TMEM126B, OTUB2, ARF4, HBB, CYP1A2, FXN, PLA2G2D, FUT6, TBPL1, CYP4F8, SIRT6, NDUFA13, LPCAT1, POLR2K, PKD2, DENND3, CYP2E1, PMAIP1, PYCR3, TBXAS1, RPL5, CBR1, OAT, ORMDL3, KCNG2, SIRT1, GNPAT, POM121, NUDT13, HAAO, ALDOB, TM7SF2, SORT1, TREM2, RB1CC1, COX8A, NDUFV3, FKBP9, ARID1A, IER3, CNR1, LEP, ENO2, NT5C1B, UCP1, MICU1, PRIM1, DIO1, B4GALNT2, RAB14, GCH1, NDUFB1, MED30, ROCK2, NDUFC1, P4HA2, GIP, TP53, DPM2, GOT2, APOL2, ASS1, PLA2G6, PLA2G12B, FITM2, MEIS1, SGPL1, ME2, NDUFS7, PCCA, UQCRC2, ZC3H12A, SPTB
Column: BLOODA_ADV-2025-016155-mmc2.xlsx-Supplemental_table_3-Unnamed_70

Genes (82): SGPP1, ME3, INS, CDKN1A, CARD8, NDUFB11, VARS2, RPL29, RPL6, KCNJ11, HDAC2, NFATC4, ZNF205, POM121C, ALDOC, NDUFC2-KCTD14, TIMM9, NDUFC2, NMT1, HSD17B6, P4HB, NDUFS6, TREX1, SPAG7, TM7SF2, UCP1, GHITM, DPM3, TSPO, NDUFB10, HEXB, AKR1B15, RIMKLA, DIO2, MCAT, PTPN2, CYP4F12, ANKZF1, ENO3, FUT7, PLD1, JAML, NMB, EDN1, PPARA, SLC43A2, GOT1, NDUFC1, LPCAT2, GADD45A, PPARGC1A, HACL1, OSBP, NT5C2, FURIN, LIME1, ACADSB, PRIM2, ARID5A, TRAF5, ATP6V0B, TDG, SLC1A2, GPAA1, GPAT2, CFLAR, APOL3, CYP1A1, TRIT1, PAX2, MED31, MIPEP, IL18BP, SELENOK, PC, PLA2G15, PCCB, NUDT15, DAGLA, POLR2L, RAB4A, STXBP3
Column: BLOODA_ADV-2025-016155-mmc2.xlsx-Supplemental_table_3-Unnamed_71

Genes (79): RRM1, CARM1, KCNS3, PTGS2, PDP1, TRMT5, PLD2, PPARGC1A, ALOX15B, PPP2CA, NDUFB3, TSPO, FUT9, HDAC6, NDUFC2, ITGAL, COX8C, ARPC1B, MED4, MATK, SORBS1, GPAM, SLC30A5, LTK, COMMD7, DIO3, RIMKLB, SGPP2, SMPD3, BNIP3, ECHDC1, LPCAT3, AKR1C1, DAGLB, VAPA, TIMM13, AMPD1, PLA2G4F, SLC47A1, POLR3A, ITGAM, CYP2C9, IDH3B, TET1, RHOB, HIF1A, ANKZF1, ACE, GAL, SERINC1, KLF4, PAH, MMAA, RNF213, HAO1, NDUFC2-KCTD14, EFR3A, IGFBP7, OMA1, FABP3, EPM2A, NUDT16, PCK1, APOL4, PLA2G1B, CS, TERT, MPC1, RPL7, NT5C3A, TMEM97, P2RX1, NDUFS5, NDUFS1, RAB5A, ST7, GPAT3, NDUFB2, LHPP
Column: BLOODA_ADV-2025-016155-mmc2.xlsx-Supplemental_table_3-Unnamed_72

Genes (79): MED6, JUN, NDUFS2, STXBP3, POLR3B, APOL5, DECR2, CYP2C9, HOMER1, NDUFS1, CASP1, ACO2, IDO1, PPP2CB, EDN2, RPL7A, MPC2, PET117, PLPP1, RUFY1, PEPD, LRRK2, KLF1, NDUFB3, NDUFS4, TRMU, EXT1, EFR3B, GPAT4, UCP1, OPA1, AFF1, VDAC1, HGF, MAZ, IDE, P2RX7, GLUD1, GAL3ST1, RGN, SMPD1, PDHA1, AIF1, GPAT2, LPCAT4, PLA2G2A, CST7, AMPD2, SCARB1, PLA2G2E, SVIP, ATP6AP1, SLC66A1, NDUFB7, GALR1, ANK3, TNFRSF12A, TET2, VCP, ASCL1, KLF2, DBI, MMAB, GPIHBP1, NT5E, ECHDC2, MAP1LC3A, NUDT18, DLAT, AKR1C3, SIRT4, PPP5C, LRP3, RRM2, PPP1R3E, TNF, MARCKS, AKR1C2, ITGB2
Column: BLOODA_ADV-2025-016155-mmc2.xlsx-Supplemental_table_3-Unnamed_73

Genes (74): SIRT1, ASS1, GOT1, SLC7A2, TET3, SMPD2, REEP6, STXBP4, LPGAT1, CYP2C8, IDH1, PHGDH, GAL3ST2, DLD, NT5M, MAPK14, NDUFS2, NUDT5, TSFM, NDUFB9, GRAMD1B, SACM1L, HIF1A, PAM, MLX, DDHD2, DTNA, GDF9, CCND2, MED7, GOLT1A, APOL6, CASP9, PEMT, NDUFS3, RRM2B, ALDH6A1, EXT2, LEP, MT-ATP6, PDHX, PLA2G2C, HDHD5, AMPD3, PPP2R1A, POLR3C, MMACHC, PCK1, RPL8, GPAT3, OPTN, FES, SLC25A12, NDUFC2, AKR1C3, PLPP2, ITGB2, OXA1L, PPP1R3G, NDUFB4, CPS1, TRARG1, PLOD1, ANXA1, DPF1, AGT, TIMM10, ZBTB20, UGCG, ENPP2, MAPT, IMMP2L, TP53INP1, CD36
Column: BLOODA_ADV-2025-016155-mmc2.xlsx-Supplemental_table_3-Unnamed_74

Genes (77): IDH2, PRG3, ASS1, FBP1, MAPK14, NDUFS2, DLST, NUDT9, ENPP6, ULK1, APOLD1, TSC1, ATP5MC1, HEXB, PNPO, TXN2, MT-ATP8, CAPN2, NUDT2, PRKAG2, POLR3D, GHRL, PPP2R1B, SLC6A11, COQ7, ANTKMT, UCP3, HSPA5, FCER1A, PDCD5, HDAC9, PNPLA8, THTPA, RPL9, DUSP10, HMOX1, AKR1C4, NDUFC1, SLC38A1, PLA2G2D, PGAP1, CRYAB, NDUFS3, CASR, ASXL1, PPP4R3B, TK1, DGAT1, INS, NDUFC2, ATP7A, GAL3ST3, TERT, PDK4, SMPD3, MLXIPL, BRCA1, CDK4, GPAT4, ISCU, UQCRQ, PLPP3, PTGIS, BMPR1B, MMADHC, HAO2, AMACR, MGST1, TRIB3, SMIM22, CYP2S1, NDUFB5, LPIN1, SBF1, NDUFS4, MED8, ZBTB7A
Column: BLOODA_ADV-2025-016155-mmc2.xlsx-Supplemental_table_3-Unnamed_75

Genes (75): PPP2R5D, RETN, LPIN2, TIPARP, WDR45, SMPD4, FBP2, HNF4A, PLA2G2E, SLC6A12, SCD, SBF2, NDUFS5, APOM, HMGCS1, NDUFS8, OGDH, UQCC2, ENPP7, DMGDH, CROT, SLC39A8, LOXL2, PEX5, ZDHHC7, UCP2, GPS2, GAL3ST4, PGAP2, PRKN, TK2, FASN, IDH3A, IDH1, CAPN7, MT3, DECR1, PFKFB1, TNF, CD151, DGAT2, DUOX1, MED9, MAPT, AKR1D1, PTS, GPLD1, MID1IP1, NDUFS1, PPM1K, POLR3F, RPLP0, NDUFS4, PAICS, FOXM1, NDUFB6, MT-CO1, HP, MMUT, APP, GPX4, PKM, HEMGN, TK1, CCDC62, ATM, CYP1A2, GFI1B, GRIN1, ACADVL, IL10, PTDSS1, NUDT5, PCNA, SOAT1
Column: BLOODA_ADV-2025-016155-mmc2.xlsx-Supplemental_table_3-Unnamed_76

Genes (74): PLA2G2F, IL18, MTF1, CYP4A22, NUDT9, SYNJ1, NDUFS6, MT-CO2, TNFSF4, MFN2, NDUFS7, DLD, NDUFB7, CASP1, TK2, PRDX1, HILPDA, TBXAS1, AATF, ETNK1, HSF1, SPHK1, PYCR1, GSTP1, PFAS, VARS2, P2RX4, IDH3B, NDUFS5, CYP4F2, SLC6A13, CYCS, POLR3G, HDHD5, AACS, MPO, PRKACA, CCL2, BMP7, PINK1, HMGCS2, DUOX1, GPR37, ITGA9, LPIN3, FMOD, PCK2, APOO, MAOB, TRIB3, HOXB2, WDR45B, NDUFS2, ATP1A1, PTK2B, HBD, RPLP1, SLC7A11, PKLR, SQLE, ALAS1, PMM2, DGAT2L6, PNMT, GSTA1, PCCB, TYMP, APRT, ELOVL4, GALC, PTH, TGFB3, PTDSS2, PGAP3
Column: BLOODA_ADV-2025-016155-mmc2.xlsx-Supplemental_table_3-Unnamed_77

Genes (71): HYAL1, HK2, IKBKE, GBA1, TYMS, TAFAZZIN, PLA2G3, GFPT1, BID, POLR3GL, WIPI1, SREBF1, ME1, NDUFB8, YES1, NDUFS7, PTX3, CYP1A2, UCP1, PTPN2, NDUFS6, FUT1, ACO2, PRODH, PRKACB, DNAJC9, GOT2, GNB1, AQP9, HCST, PGAP4, ATP1A2, PNP, TGM2, RPS21, SPHK2, ETNK2, MT-CO3, MBOAT1, TBXAS1, INS, CCL3, SIAH2, ALB, DUOX2, NDUFS3, PLCB1, FXN, ANXA1, TKTL1, SLC6A14, ELOVL5, ARL2, SYNJ2, FYN, HCCS, MRM2, RPLP2, PAICS, AGT, C1QTNF2, QDPR, HTR2A, GLYATL2, CALML4, SLC7A7, IDH3G, DGKA, NCOA1, PPM1L, PMAIP1
Column: BLOODA_ADV-2025-016155-mmc2.xlsx-Supplemental_table_3-Unnamed_78

Genes (70): NDUFS5, ELOVL2, ME2, MBD3, RANBP2, PPT1, MBOAT2, CYP1A1, ACBD5, NDUFS8, GLA, PPIF, PPP1R16B, IL1A, S100A4, GBA2, HYAL2, PLCB2, TRPC6, DUOX2, PPAT, IMMP2L, MRPL3, TPK1, MUC5AC, SERPINB6, CAV1, UCK1, ALDH3A2, SLC6A15, FABP3, HTR2B, CHMP2A, TAT, DGKB, KCNA5, PAPSS1, NDUFS7, PRKACG, PYCR1, PIGA, CCL5, NDUFB9, SREBF2, GPI, PLA2G2A, POFUT3, PTPRG, RARS1, RPS10, ARNT, ACADL, NDUFS4, TNFAIP8, IREB2, GNRH1, RAD51, ECHS1, ARL8B, SOD1, ATP1A3, MT-CYB, WIPI2, PSAT1, NCOA2, POLR3H, SPNS2, PLA2G4A, GOT2, INSIG1
Column: BLOODA_ADV-2025-016155-mmc2.xlsx-Supplemental_table_3-Unnamed_79

Genes (70): STOML2, PSPH, MMAA, NCOA3, MRPS14, FABP1, RARS1, GBA3, B3GALT6, MUSK, UCK2, RGN, NDUFV1, POLR3K, PUDP, TIPE1, PAPSS2, ISCU, STARD4, PIGB, POFUT4, RAPGEF3, EGFR, PLCB3, DGKD, HTR2C, IL10RA, PLA2G4B, ECD, FABP5, NDUFS6, RIPK3, ZDHHC1, ASPDH, ARV1, SH3PXD2A, NDUFC1, NDUFS8, PKLR, DHFR, SNCA, ID3, IRS2, ELOVL3, COX7B, NDUFS4, RPS11, SLC25A33, AUH, RPS7, IL1B, RHOT1, FBXO7, CCNA2, SPTLC1, RAE1, SLC6A18, MBOAT7, CYP1A1, UCP2, SARS2, EEF1E1, ALDH3B1, ATP2B1, PNPLA3, IL18BP, ALAD, TYMP, ST3GAL1, MT-ND1
Column: BLOODA_ADV-2025-016155-mmc2.xlsx-Supplemental_table_3-Unnamed_80

Genes (70): PIGC, FADS1, UCKL1, RHOT2, NDUFB8, MRPS15, SMAD2, MDH1, P2RX7, NCOA6, UROC1, RORA, TYMS, KLHL24, PPP2CA, STAT5B, APOA4, NQO1, RANBP2, ITGB6, IL18RAP, IL6, CAVIN1, ATP6V1B2, ZDHHC11, CHUK, MT-ND2, KCNK4, SEZ6L2, SCLY, NDUFV1, DGKE, MYDGF, BCL3, RELA, MCEE, SLC6A19, BIK, NDUFS7, TYSND1, MT-CO1, ATG2A, NNT, SPTLC2, FUT2, MRPS2, HYCC1, NDUFV2, ATIC, PTS, MFSD2A, PAM, ATP4B, BST1, PPT2, PDE10A, ACADM, GBGT1, PRIM1, CCR5, NDUFC2, PLA2G4C, ALDH3B2, RRM1, ST7, SDHA, TIPE2, EEFSEC, B3GALT6, RPS12
Column: BLOODA_ADV-2025-016155-mmc2.xlsx-Supplemental_table_3-Unnamed_81

Genes (65): NDUFS8, AIG1, SLC6A20, NDUFV2, ACADL, ARG1, ATP1A2, RRM2, ELOVL6, PIGF, UCK1, GLA, LAMTOR1, ATG2B, PRIM2, NDUFV3, CP, IL1A, NDUFB7, FABP3, GCH1, SEC13, SLC25A1, SLC28A3, RORC, MMP28, EXT1, SLC25A3, NDUFC2-KCTD14, RPS13, QDPR, UMPS, PPP2CB, MT-CO2, MDH1B, CD36, PDE11A, ROMO1, PINK1, SLC22A17, CAMKK2, HYCC2, CD14, MDH2, DGKG, MT-ND3, MT-ATP6, FUT3, TIPE3, PLEKHA5, SPTLC3, ENOPH1, NCOR1, NDUFS3, ZDHHC11B, MYO16, SDS, IRS2, ATP5F1A, ALOX12, TNF, FAR1, PLA2G4D, MGLL, RFK
Column: BLOODA_ADV-2025-016155-mmc2.xlsx-Supplemental_table_3-Unnamed_82

Genes (69): IDH1, MT-CO3, SLC25A15, AVP, RPS14, FOSL2, SCO1, MYL4, ACADVL, SPTSSA, PLA2G4E, FDFT1, ISG20, UPB1, RRM1, MT-ND1, ATP1B1, MMP2, SH3PXD2B, SEH1L, NDUFB6, MT-ND4, NNT, STK17A, IL6, NDUFV3, ACADS, MYOC, NCOR2, MCAT, NDUFV1, NDUFS2, RTL10, IMPA1, AVPR1A, NDUFS1, ATG9A, SARDH, SLC6A5, ARHGAP25, GLB1, ITGAV, EPRS1, NOS3, RRM2B, PIGG, CPT2, PPP2R1A, DGKH, ZDHHC12, PPP2CB, PDE1A, ZNF33B, MIGA1, CD180, FUT4, ALOX12B, LCAT, TPTE, MMP3, SMS, IMPA2, LRRC75A, PPM1G, TREM2, UCK2, SDHAF3, FABP4, MDH2
Column: BLOODA_ADV-2025-016155-mmc2.xlsx-Supplemental_table_3-Unnamed_83

Genes (72): RPL29, MT-ND5, SDHA, PIGH, MT-CYB, LYPLA2, USPL1, AUH, NFYA, APOC2, EXT1, SELENOS, SAMHD1, IMPA2, NDUFB5, CYP4A22, SAMM50, P2RX4, PHACTR4, SLC3A1, UPP1, ME3, SPTSSB, MIGA2, TPTE2, SRM, PARK7, NCF1, LDLR, PEX13, NUBPL, MMP8, STAT3, SPHK1, ALAS1, RRM2, PDE1B, CD274, JUN, MT-ND2, EXT2, FUT5, ATP5F1A, SLC6A6, RPS15, RAB5IF, KLF4, UCP3, NDUFS2, ITGB3, ATG9B, UCKL1, ETHE1, SKIC3, NDUFS1, AVPR1A, SLC25A1, FDPS, DGKI, ALOX15, ELOVL7, TTC39B, GATM, LEP, IDI1, MLXIPL, GLTP, PPP2R1B, PLA2G4F, RAC2, NDUFV2, ZDHHC13
Column: BLOODA_ADV-2025-016155-mmc2.xlsx-Supplemental_table_3-Unnamed_84

Genes (71): SERPINA12, ALOX15B, FABP1, HSF1, KDM5B, CD74, SLC19A1, SUCLG1, SLC25A31, VSTM2A, SLC25A10, SLCO3A1, EFNA3, TK1, NFS1, UPRT, SLC5A7, GBF1, INPP1, NOXA1, MRPS11, NDUFS3, ZDHHC14, PDE1C, ISG20, MMP3, CYP20A1, ATOX1, SDHA, CA2, VAC14, SCO1, NDUFB4, MTM1, PIGK, KCNA5, SLC6A7, IDI2, MPC2, GM2A, FUT6, FGF2, UMPS, STS, RPS15A, ATP10A, RRM2B, MT-ND1, NEDD4, PLA2G5, ACP5, AXIN2, SDHB, FAH, NFYB, RYR3, CD36, MT-ND6, DGKK, ATP5F1B, APOA5, ATP6V0C, MT-ND3, PRKAG2, PINK1, ELOVL1, MPV17, HSD11B1, PPP2R5D, LDLRAP1, CD302
Column: BLOODA_ADV-2025-016155-mmc2.xlsx-Supplemental_table_3-Unnamed_85

Genes (70): SLC25A11, FIG4, SLC6A14, RPS16, DGKQ, NFU1, PAWR, HES6, LAMTOR1, ALOX5, SIRT1, ZDHHC15, SESN2, MTMR1, PLA2G6, ATP6V1B1, PHLDB1, SCO2, SLC25A13, EFNA1, SDHC, PIGL, MT-ND4, UCP2, ATP2B4, FAU, UNG, RPS6KB1, SDHA, PALM, TK2, TK1, IMPA1, ATP10B, PRKAA2, SREBF1, NDUFS4, GPAA1, LIMA1, INPP4A, PDE2A, GCLC, PLEK, CD55, SLC6A9, COX4I1, MLXIPL, TSC22D1, NF1, NCF1, CA4, NDUFB3, SLC25A4, ZC3H12A, ATP5F1C, MPV17L, SUMF1, AMACR, NFYC, NDUFA1, FUT7, CRAT, SDHB, AXL, MT-ND2, TSPO, BCL2, KDM6B, TAT, PCTP
Column: BLOODA_ADV-2025-016155-mmc2.xlsx-Supplemental_table_3-Unnamed_86

Genes (68): NOX4, MT-CO2, TXN, RHBDF1, SLC25A46, MTMR10, BAD, NPAS2, UPB1, MRPS12, LEP, PIGM, NSUN3, PDE3A, FUT9, NDUFB9, MT-ND3, SUMF2, TK2, SDHA, NDUFS5, NKX3-1, SDHC, KLF2, CNTN1, DBI, FITM1, SDHD, KGD4, ATP10D, SLC30A10, GIP, ARHGDIG, FMO1, P4HA1, PRKAB2, NDUFA10, SDHAF2, DGKZ, LDLRAP1, IMPA2, RPS3, SLC25A12, MT-ND5, SIK1, ME1, NDUFAF2, SLC6A6, CD6, MTCH1, LIPC, INPP4B, PLA2G7, ATP5F1D, TDO2, ORC6, ALOX5AP, HSPG2, APOA4, CTNS, ZDHHC16, RPS17, ZFYVE1, GPLD1, RAC1, NDUFB2, CBR1, SLC7A1
Column: BLOODA_ADV-2025-016155-mmc2.xlsx-Supplemental_table_3-Unnamed_87

Genes (67): COL5A1, F2RL1, SLC7A10, ALOXE3, STAT6, IGSF6, PRKACA, SPTB, CFLAR, SLC7A7, LRRK2, MTMR12, HCCS, HACD1, ATP11A, CROT, NDUFS6, MTCH2, INPP1, ECHDC1, GRHPR, SLC7A2, PDE3B, UPP1, TXNDC5, LIPG, NUBPL, PLAAT1, NLRC3, G6PC1, IDH3B, TXNRD1, SDHD, MT-ND6, SIRT1, FOLH1, FITM2, NDUFA11, CEACAM1, LYPLA1, NEUROD1, LEP, NR1D1, CD36, TRAF2, CD68, SLC25A14, ATP5F1E, PIGN, BCHE, MT3, SLC25A5, LCN1, DHRS7B, UGCG, NDUFB1, RPS18, ZDHHC17, SDHB, INPP5D, ST7, TH, NDUFB8, SLC25A13, MSH2, MT-ND4, ADGRE2
Column: BLOODA_ADV-2025-016155-mmc2.xlsx-Supplemental_table_3-Unnamed_88

Genes (65): GRB2, FTCD, HACD2, NGFR, CD80, RPS19, LPL, BCKDHB, SDHC, SLC25A27, SLC25A6, UPP2, CA6, TYMP, PIGO, SLC7A11, LIPG, MTMR14, TXNRD2, NDUFB7, SIRT6, BMF, MCEE, DNAJC19, CLEC11A, MT-ATP6, NMUR2, MT-ND4L, COX5B, TPH1, ELOVL5, ATP2A1, SPR, UGT8, KLF4, NASP, FOS, CMAS, PDHA1, MTRF1, GALR2, PRKACB, G6PC2, NR1H2, MAP1LC3A, INPP4A, EFNA3, PLAAT2, ETFA, ATP7A, NDUFS7, PDE4A, ZDHHC18, SLC7A4, RGN, CFLAR, ECHDC2, INPP5E, ATP11B, STMP1, SLC37A1, CCL19, NDUFA12, NOP53, ALPI
Column: BLOODA_ADV-2025-016155-mmc2.xlsx-Supplemental_table_3-Unnamed_89

Genes (66): GRB10, PLAAT3, GLRX2, IL6, COX5A, IRAK3, PIGP, DPM1, ZDHHC19, MMP15, VAPA, BCL10, MT-ATP8, MT-ND5, SDHD, TYMS, KLF2, SLC7A13, ARTN, CD86, EDN1, ACADM, TPO, HACD3, NDUFA13, ETFB, EGLN1, NDUFB6, NPR3, SURF1, ATP11C, GADL1, SLC7A5, SLC25A4, LPIN1, SIRT7, ACOXL, INPP5F, NOX4, GATA6, MTMR2, NFE2L2, ATP5IF1, MAP2K4, G6PC3, LPCAT3, TYROBP, THRSP, PDE4B, GFOD1, SUCLG1, PRKACG, SLC35F6, LRP5, NR1H3, PET100, ELOVL2, AVP, RPS2, TYMP, INPP4B, SLC37A2, NDUFS8, MYCN, AMACR, EIF4EBP1
Column: BLOODA_ADV-2025-016155-mmc2.xlsx-Supplemental_table_3-Unnamed_90

Genes (66): SLC25A5, LPL, NTRK1, SURF1, CDC73, AGT, NDUFV1, UCK1, BCL2, HACD4, SLC9A1, INPP5J, VARS1, NR1H4, NDUFA2, SLC25A12, SNCA, MTMR3, GAMT, PET117, RPS20, TALDO1, SLC37A4, ACADL, LEP, VAPB, TYMS, PLAAT4, PIGQ, PRKAG2, ZDHHC2, SLC25A40, ANGPTL4, TTC19, MT-ND6, RIPK2, DPM2, NDUFB5, BID, ATP5MC1, MGLL, MALL, NQO1, HMGCS2, GDE1, INPP5D, ACAD9, SLC7A6, MAP3K5, CRAT, P4HA1, RIPK3, MT-CO1, SLC7A14, PDE4C, ATP8A1, SLC22A9, G6PD, TCIRG1, NPTX1, MYDGF, ACOT7, P4HA2, MRPL12, NDUFC2, SIRT1
Column: BLOODA_ADV-2025-016155-mmc2.xlsx-Supplemental_table_3-Unnamed_91

Genes (63): GAA, MTMR4, MRPL34, GPR158, ELOVL3, ASS1, PRKAR1A, GATM, SLC35B4, UCK2, SLC25A6, GIMAP2, POLG, DPM3, LRAT, MMP9, GDPD1, PLAAT5, UQCR10, SLC7A2, GCH1, MAP2K3, ANKRD1, ZDHHC20, PIGS, MAPK1, TACO1, CD36, TARS2, RPS21, COL5A1, MALRD1, NRF1, NDUFV2, PDE4D, SLC7A7, CPT2, CDK19, NTRK2, PRKAA1, SDC1, NDUFA3, NDUFB4, ATP8A2, TPI1, NFE2L2, SYK, INPP5E, BCL2L11, SLC25A23, SNCA, LPIN2, UCK1, ATP5MC2, WARS1, MT-CO2, NR1D1, HEXA, PMPCB, LYAR, TAFAZZIN, MUC1, INPP5K
Column: BLOODA_ADV-2025-016155-mmc2.xlsx-Supplemental_table_3-Unnamed_92

Genes (64): NOXA1, CACNB4, GCAT, GRIN1, LPIN3, BCL2L2, LRP1, APOA1, INPP5F, COX7C, ACADM, A2M, UQCR11, P4HA2, NR1H4, PEX11A, GAL, NDUFV3, ZNF273, PRKAR1B, COXFA4, MED13, GDPD3, NTRK3, PIGT, RPS23, ATP5MC3, SLC7A8, UCK2, TGFBI, CDK4, TIMMDC1, MT-CO3, PRKAA2, TPR, SIRT4, MYBBP1A, UCKL1, SPG7, INPPL1, PTCD3, ZDHHC21, PDE5A, MMP3, SLC7A3, GALE, UQCC3, NBN, NDUFB3, TAT, MGST1, PAX2, MTMR6, EFR3A, HEXB, ACADS, ATP8B1, MTHFD1, SNCA, MAPK13, ZNF580, SURF1, PLB1, SLC45A3
Column: BLOODA_ADV-2025-016155-mmc2.xlsx-Supplemental_table_3-Unnamed_93

Genes (61): INPP5J, SLC7A9, QRSL1, GCDH, STPG1, DNM2, NDUFA9, PAM, UQCRB, IP6K1, NDUFA5, PLBD1, RPS24, CEBPB, GAS2L1, HTRA2, CAVIN2, MAPK3, MRPL35, ATP8B2, MTCL2, MAP2K6, MT-CYB, BAAT, ABCD1, NCF1, SFTPD, PIGU, NOXO1, UCP1, SOD1, NPDC1, TMEM126B, BNIP3L, COXFA4L2, GALK1, NYAP1, MTHFR, GGPS1, PLIN2, PDE6A, MTMR7, ACSS2, BCR, APOA2, UCKL1, UQCR10, PANX2, EFR3B, SLC7A4, PLEKHA1, MAFF, UMPS, NUCKS1, TNFRSF11B, ZDHHC22, ATP5ME, HIBCH, CYTL1, PARK7, PRKAR2A
Column: BLOODA_ADV-2025-016155-mmc2.xlsx-Supplemental_table_3-Unnamed_94

Genes (61): ATP5MF, APOA5, NDUFA8, NDUFA6, NCF2, LST1, CEBPE, PAGE4, SIRT5, SORBS1, P2RX4, BDKRB1, POLRMT, MT-ND1, GCSH, ACADS, RPS25, CASP7, TAFAZZIN, PDE6B, PPARA, GALNS, ETFB, NDUFB2, ITGB8, PRKAR2B, LHX9, MIF, ASAH2, RHOB, UMPS, RARS2, TMEM186, SLC7A5, NYAP2, MAPK7, ENPP2, HADHB, PINK1, STAT1, MTO1, PIGV, INPP5K, UQCRC1, STAT5A, OPRK1, YWHAH, GNB3, SMS, ATP8B3, PLBD2, UQCR11, ZDHHC23, MTMR8, UCP2, IFNAR2, IP6K2, MVP, UPB1, BCL2, UROC1
Column: BLOODA_ADV-2025-016155-mmc2.xlsx-Supplemental_table_3-Unnamed_95

Genes (57): NDUFB1, PARK7, ATP5MG, UPB1, MTMR9, ATP8B4, OGT, CCNA2, UQCRC2, THEM4, OPA1, NDOR1, ELOVL1, UPP1, NFIC, MTR, CES1, HPGD, PLEC, SLC9A6, ZDHHC24, SNCAIP, HADHA, KDSR, NDUFA7, BGLAP, PLCB1, EGR3, SLC29A1, CBR1, IP6K3, TRAP1, PTX3, PRKCA, INPPL1, RRM2B, RPS26, PPARG, OSBP, ENPP6, PDE6C, GALK2, GALT, GLDC, DEPTOR, TSC22D3, PIGW, MT-ND2, SRC, GNPAT, UCP3, IL19, TGFBI, MAPK8, PCGF2, UQCRB, ARF1
Column: BLOODA_ADV-2025-016155-mmc2.xlsx-Supplemental_table_3-Unnamed_96

Genes (57): UQCRFS1, KIT, UQCRB, GALK1, SULT1B1, NDUFA8, OCRL, NDUFA1, ZDHHC1, PIGX, MRPL11, CBR1, UPP1, IP6K1, UQCR10, MT-ND3, UQCRC1, MAPK9, GLA, RAP1A, NDUFA6, ARF3, IPMK, POLG2, BDH2, CFLAR, PLCB2, APOA4, PDE6D, ETNK1, ATP9A, UPP2, PAM, GAPDH, ATP5MGL, RPS27, MTRR, HSP90AA1, SCO2, PPARGC1A, GLS, OSM, IMPACT, GPAA1, PLA2G1B, ZDHHC3, NAP1L3, PARL, TIMM10, OXCT1, STK11, NPL, COX5B, NNT, ABCA13, BMAL1, AKR1C3
Column: BLOODA_ADV-2025-016155-mmc2.xlsx-Supplemental_table_3-Unnamed_97

Genes (56): UQCRC2, FECH, COX5A, STX16, SDHA, ZDHHC4, ATP5MJ, PAX2, RPS27A, PIGY, B4GALT2, SLC25A33, PDE6A, GALK1, NADK2, ALOX12B, XDH, NDUFA5, UPP2, ALDH5A1, RGN, GLS2, JCHAIN, IGLL1, PDE6G, IP6K2, MT-ND4, ARNT, MAPT, PPARGC1A, GPAM, SLC7A6, IDH3B, UQCR11, NDUFA9, ITPKA, ABCC1, TFF3, ATP9B, F2, ETNK2, PPARGC1B, RAPGEF3, LARGE1, GAPDHS, APTX, CFTR, HSDL2, BMI1, PDGFA, TIMM10B, RPL13, NDUFA10, OSBPL10, TGFB2, PLCB3
Column: BLOODA_ADV-2025-016155-mmc2.xlsx-Supplemental_table_3-Unnamed_98

Paper: PMC12874316 (part 4 of 7)
